Source: Rummagene, which extracts columns of genes from supplementary tables. Genes are given as human symbols even where the study used another organism, and not in the table's order.

Genes (10): ATRX, CD99, CNTN2, CSTF2, CXXC1, DNAAF6, GJB1, GLA, NUTF2, TIMM8A
Column: v1.xml-Extended_Data_Table_3-Genes_ID

Paper: PMC7116401
